Paper: PMC3000238
Source: Rummagene, which extracts columns of genes from supplementary tables. Genes are given as human symbols even where the study used another organism, and not in the table's order.

Column: mv-v16-2550.nxml--Unnamed_2
Caption: by sequence analysis in both groups of patients are shown in Table 1 and **Table 2**  Mutations identified in patients with typical RPGeneCERKLCNGA1CRB1PDE6ASAGUSH2A
Genes (6): CERKL, CNGA1, CRB1, PDE6A, SAG, USH2A
